Source: Rummagene, which extracts columns of genes from supplementary tables. Genes are given as human symbols even where the study used another organism, and not in the table's order.

Genes (6): DENND1C EI24 GRWD1 HPSE ICAM3 PDXK
Column: IJOG-2025-3979354.nxml-Table_3-Gene

Paper: PMC12407297
